Paper: PMC8385797
Gene lists read by software from the paper's tables and supplementary files (Rummagene). Names were converted to human gene symbols, whatever the organism studied; row order is not kept.

Column: 12931_2021_1825_MOESM2_ESM.xlsx-S1_table-Unnamed_3
Caption: All in all, **2**  Additional file 2: Table S1. List of 203 proteins with RFU values > LOD in more than 50% of the samples that was used for further analysis. Table S2. Proteins significantly altered in current smokers as compared to never smokers in the joint model
Genes (178): ALB, EFEMP1, FCER2, PCSK9, AGRP, NRXN3, LTA4H, CD163, SERPINA7, PIGR, F2, ANG, CD55, HSPA1A, FSTL3, CFD, TIMP2, RETN, SFTPD, CFP, FABP3, HPX, FGG, SERPING1, NOTCH1, PROS1, MMP2, CCN4, C6, COLEC12, CST3, CAPG, LILRB2, PPIA, ENO1, CFB, CSF1R, PRDX6, SERPINA4, PRKCD, RARRES2, A2M, PSMA2, F9, INHBA, YWHAB, SPOCK2, AIF1, ROR1, SERPIND1, CFI, B2M, IL6R, AHSG, C3, APOE, IL33R, LYN, SOD3, AGER, AFM, ALCAM, GPI, LILRB1, IL6ST, PGD, HRG, HP, H2AC25, IGFBP2, PLG, SCARF1, MDH1, TPM4, SIGLEC9, PGAM1, LCN2, THBS4, AK1, LUM, KNG1, MRC1, AKT2, MET, HSPA8, SIGLEC14, GPT, DSC2, CD33, FLT4, C9, CD300C, CFH, TFPI, ALDOA, FCGR2A, ICAM5, FSTL1, CCL16, TIE1, REG1A, C7, CXCL11, IGFBP6, S100A6, CCL23, F10, YWHAQ, CNTN1, ICAM1, FAS, MFGE8, FCGR3B, FETUB, IGFBP4, ECM1, ANXA6, MST1, DBNL, SUMO3, YWHAZ, SERPINF1, HAMP, PLXNB2, TIMP1, GSN, CCL18, LBP, TF, LDHB, ING1, CTSH, GRN, NRP1, TGFBR3, KLKB1, UBE2N, C2, CXCL16, FN1, PLAUR, FAM3B, APCS, LRP1B, HGFAC, AGT, PAPPA, SHBG, ADIPOQ, RAC1, SERPINC1, ACP5, PROC, TGFBI, C5, SCGB2A1, SELL, CNDP1, FGFR1, TPT1, ITIH4, FCGR1A, ESAM, DKK3, SERPINF2, CLEC4M, TNFRSF1A, ENG, TNFRSF21, LGALS3BP, AKR1A1, CPB2, ADGRE2, SERPINA5, SERPINA3, HSP90AB1, TAGLN2, CFL1
